Source: Rummagene, which extracts columns of genes from supplementary tables. Genes are given as human symbols even where the study used another organism, and not in the table's order.

Genes (8): BDNF, CNP, CNTF, GAPDH, GFAP, LIF, NGF, NTF4
Column: SCI2018-3250379.nxml--Gene
Caption: instructions. The primers used to amplify the target genes were synthesized as listed in **Table 1**  Primer sequencesNT3AntisenseNT4BDNFCNTFNGFLIFCNPaseS100GFAPN-cadGAPDH

Paper: PMC5859830
